Paper: PMC8858481
Gene lists read by software from the paper's tables and supplementary files (Rummagene). Names were converted to human gene symbols, whatever the organism studied; row order is not kept.

Column: 12967_2022_3284_MOESM1_ESM.xlsx-CRISPR-sgRNA_lib
Caption: The ubiquitin ligase gene list and validated sgRNA sequences were shown in Additional file **1**  Additional file 1: Table S1. The ubiquitin ligase gene list
Genes (556): ABTB1, ABTB2, ABTB3, AMFR, ANAPC11, ANKFY1, ANKIB1, AREL1, ARIH1, ARIH2, ARK2C, ARMC5, ASB10, ASB11, ASB13, ASB14, ASB15, ASB16, ASB17, ASB18, ASB2, ASB3, ASB4, ASB5, ASB6, ASB7, ASB8, ASB9, ATRX, BACH1, BACH2, BARD1, BCL6, BCL6B, BFAR, BIRC2, BIRC3, BMI1, BRAP, BRCA1, BTBD1, BTBD10, BTBD17, BTBD3, BTBD7, BTBD8, BTBD9, BTRC, CBL, CBLB, CBLC, CBLL1, CBLL2, CCIN, CCL18, CCNB1IP1, CCNF, CGRRF1, CHFR, CISH, CNOT4, COP1, CPSF1, DCST1, DPF1, DTX1, DTX2, DTX3, DTX3L, DTX4, ECT2L, ELOA, ENC1, FANCL, FBH1, FBXL12, FBXL13, FBXL14, FBXL15, FBXL16, FBXL18, FBXL2, FBXL20, FBXL3, FBXL4, FBXL5, FBXL6, FBXL7, FBXL8, FBXO10, FBXO11, FBXO15, FBXO16, FBXO17, FBXO21, FBXO22, FBXO24, FBXO25, FBXO27, FBXO3, FBXO30, FBXO31, FBXO32, FBXO33, FBXO34, FBXO36, FBXO38, FBXO45, FBXO46, FBXO5, FBXO6, FBXO7, FBXO8, FBXO9, FBXW11, FBXW2, FBXW4, FBXW5, FBXW7, FBXW8, G2E3, GAN, GMCL1, GTF2H2, GZF1, HACE1, HECTD1, HECTD2, HECTD3, HECW1, HECW2, HERC1, HERC2, HERC3, HERC4, HERC6, HIC2, HLTF, HUWE1, IBTK, IRF2BPL, ITCH, IVNS1ABP, KBTBD11, KBTBD12, KBTBD2, KBTBD3, KBTBD4, KBTBD7, KBTBD8, KCNA1, KCNA10, KCNA2, KCNA3, KCNA4, KCNA7, KCNB1, KCNC1, KCNC2, KCNC3, KCNC4, KCND1, KCND2, KCND3, KCNG1, KCNG3, KCNRG, KCNS3, KCNV1, KCTD1, KCTD10, KCTD12, KCTD13, KCTD14, KCTD15, KCTD17, KCTD2, KCTD20, KCTD21, KCTD3, KCTD4, KCTD5, KCTD6, KCTD7, KCTD8, KCTD9, KDM2A, KDM2B, KEAP1, KLHL1, KLHL10, KLHL11, KLHL12, KLHL13, KLHL14, KLHL15, KLHL17, KLHL18, KLHL20, KLHL21, KLHL22, KLHL23, KLHL24, KLHL25, KLHL26, KLHL27, KLHL28, KLHL29, KLHL3, KLHL30, KLHL31, KLHL32, KLHL33, KLHL36, KLHL38, KLHL4, KLHL40, KLHL41, KLHL42, KLHL5, KLHL6, KLHL7, KLHL8, KLHL9, LGALS3BP, LNX1, LNX2, LONRF1, LONRF2, LONRF3, LRSAM1, LTN1, MAP3K1, MARCHF1, MARCHF10, MARCHF11, MARCHF2, MARCHF3, MARCHF4, MARCHF5, MARCHF6, MARCHF7, MARCHF8, MARCHF9, MDM2, MDM4, MEX3A, MEX3B, MEX3C, MEX3D, MGRN1, MIB1, MIB2, MID1, MID2, MKRN1, MKRN2, MKRN3, MNAT1, MSL2, MYLIP, MYNN, NACC1, NACC2, NEDD4, NEDD4L, NEURL2, NEURL3, NFX1, NHLRC1, NOSIP, NSD2, NSMCE1, OBI1, OSTM1, OTUD7A, OTUD7B, PATZ1, PCGF1, PCGF2, PCGF3, PCGF5, PCGF6, PDZRN3, PDZRN4, PEX10, PEX12, PHF7, PHRF1, PJA1, PJA2, PML, PPIL2, PRKN, PRPF19, RAB40A, RAB40AL, RAB40B, RAB40C, RABGEF1, RAD18, RAG1, RAPSN, RBBP6, RBCK1, RBX1, RC3H1, RC3H2, RCBTB2, RCHY1, RFFL, RFPL1, RFPL3, RFPL4A, RFPL4B, RFWD3, RHOBTB1, RHOBTB2, RHOBTB3, RING1, RLIM, RNF10, RNF103, RNF11, RNF111, RNF112, RNF113A, RNF113B, RNF114, RNF115, RNF121, RNF122, RNF123, RNF125, RNF126, RNF128, RNF13, RNF130, RNF133, RNF135, RNF138, RNF139, RNF14, RNF141, RNF144B, RNF145, RNF146, RNF148, RNF149, RNF150, RNF151, RNF152, RNF157, RNF166, RNF167, RNF168, RNF169, RNF17, RNF170, RNF175, RNF180, RNF182, RNF183, RNF185, RNF186, RNF187, RNF19A, RNF19B, RNF2, RNF207, RNF208, RNF213, RNF214, RNF215, RNF216, RNF217, RNF220, RNF24, RNF25, RNF26, RNF31, RNF32, RNF34, RNF38, RNF39, RNF4, RNF40, RNF41, RNF43, RNF44, RNF5, RNF6, RNF7, RNF8, RNFT1, RSPRY1, SF3B3, SH3RF1, SH3RF2, SHKBP1, SHPRH, SIAH1, SIAH2, SKP2, SLX4, SMURF1, SMURF2, SOCS1, SOCS2, SOCS3, SOCS4, SOCS5, SOCS6, SOCS7, SPOP, SPOPL, SPSB1, SPSB2, SPSB3, STUB1, SYVN1, TNFAIP1, TNFAIP3, TOPORS, TRAF2, TRAF3, TRAF4, TRAF6, TRAF7, TRAIP, TRIM10, TRIM11, TRIM13, TRIM15, TRIM17, TRIM2, TRIM21, TRIM22, TRIM23, TRIM24, TRIM25, TRIM26, TRIM27, TRIM28, TRIM3, TRIM31, TRIM32, TRIM34, TRIM35, TRIM37, TRIM38, TRIM39, TRIM4, TRIM40, TRIM41, TRIM42, TRIM43, TRIM45, TRIM46, TRIM47, TRIM48, TRIM49B, TRIM54, TRIM55, TRIM56, TRIM58, TRIM59, TRIM6, TRIM60, TRIM61, TRIM62, TRIM63, TRIM65, TRIM67, TRIM68, TRIM69, TRIM7, TRIM72, TRIM73, TRIM74, TRIM8, TRIM9, TRIML1, TRIP12, TTC3, TULP4, UBE3A, UBE3B, UBE3C, UBE4A, UBE4B, UBOX5, UBR1, UBR2, UBR3, UBR4, UBR5, UHRF2, UNK, UNKL, VHL, VPS11, VPS18, VPS41, VPS8, WDSUB1, WSB1, WSB2, WWP1, WWP2, XIAP, ZBTB10, ZBTB11, ZBTB12, ZBTB14, ZBTB16, ZBTB17, ZBTB18, ZBTB2, ZBTB20, ZBTB21, ZBTB22, ZBTB24, ZBTB25, ZBTB26, ZBTB3, ZBTB33, ZBTB35, ZBTB37, ZBTB38, ZBTB39, ZBTB4, ZBTB40, ZBTB41, ZBTB43, ZBTB44, ZBTB45, ZBTB46, ZBTB48, ZBTB49, ZBTB5, ZBTB6, ZBTB7A, ZBTB7B, ZBTB7C, ZBTB8A, ZBTB9, ZFAND3, ZFAND4, ZFAND5, ZFPL1, ZNRF1, ZNRF2, ZNRF3, ZNRF4, ZSWIM2

Column: 12967_2022_3284_MOESM1_ESM.xlsx-CRISPR_Diff-sgR1_lib
Caption: The ubiquitin ligase gene list and validated sgRNA sequences were shown in Additional file **1**  Additional file 1: Table S1. The ubiquitin ligase gene list
Genes (546): ABTB1, ABTB2, ABTB3, AMFR, ANKFY1, ANKIB1, AREL1, ARIH1, ARIH2, ARK2C, ARMC5, ASB10, ASB11, ASB13, ASB14, ASB15, ASB16, ASB17, ASB18, ASB2, ASB3, ASB4, ASB5, ASB6, ASB7, ASB8, ASB9, ATRX, BACH1, BACH2, BARD1, BCL6, BCL6B, BFAR, BIRC2, BIRC3, BMI1, BRAP, BRCA1, BTBD1, BTBD10, BTBD17, BTBD3, BTBD7, BTBD8, BTBD9, BTRC, CBL, CBLB, CBLC, CBLL1, CBLL2, CCIN, CCL18, CCNB1IP1, CCNF, CGRRF1, CHFR, CISH, CNOT4, COP1, CPSF1, DCST1, DPF1, DTX1, DTX2, DTX3, DTX3L, DTX4, ECT2L, ELOA, ENC1, FANCL, FBH1, FBXL12, FBXL13, FBXL14, FBXL15, FBXL16, FBXL18, FBXL2, FBXL20, FBXL3, FBXL4, FBXL5, FBXL6, FBXL7, FBXL8, FBXO10, FBXO11, FBXO15, FBXO16, FBXO17, FBXO21, FBXO22, FBXO24, FBXO25, FBXO27, FBXO3, FBXO30, FBXO31, FBXO32, FBXO33, FBXO34, FBXO36, FBXO38, FBXO45, FBXO46, FBXO5, FBXO6, FBXO7, FBXO8, FBXO9, FBXW11, FBXW2, FBXW4, FBXW5, FBXW7, FBXW8, G2E3, GAN, GMCL1, GTF2H2, GZF1, HACE1, HECTD1, HECTD2, HECTD3, HECW1, HECW2, HERC1, HERC2, HERC3, HERC4, HERC6, HIC2, HLTF, HUWE1, IBTK, IRF2BPL, ITCH, IVNS1ABP, KBTBD11, KBTBD12, KBTBD2, KBTBD3, KBTBD4, KBTBD7, KBTBD8, KCNB1, KCNC1, KCNC2, KCNC3, KCNC4, KCND1, KCND2, KCND3, KCNG1, KCNG3, KCNRG, KCNS3, KCNV1, KCTD1, KCTD10, KCTD12, KCTD13, KCTD14, KCTD15, KCTD17, KCTD2, KCTD20, KCTD21, KCTD3, KCTD4, KCTD5, KCTD6, KCTD7, KCTD8, KCTD9, KDM2A, KDM2B, KEAP1, KLHL1, KLHL10, KLHL11, KLHL12, KLHL13, KLHL14, KLHL15, KLHL17, KLHL18, KLHL20, KLHL21, KLHL22, KLHL23, KLHL24, KLHL25, KLHL26, KLHL27, KLHL28, KLHL29, KLHL3, KLHL30, KLHL31, KLHL32, KLHL33, KLHL36, KLHL38, KLHL4, KLHL40, KLHL41, KLHL42, KLHL5, KLHL6, KLHL7, KLHL8, KLHL9, LGALS3BP, LNX1, LNX2, LONRF1, LONRF2, LONRF3, LRSAM1, LTN1, MAP3K1, MARCHF1, MARCHF10, MARCHF11, MARCHF2, MARCHF3, MARCHF4, MARCHF5, MARCHF6, MARCHF7, MARCHF8, MARCHF9, MDM2, MDM4, MEX3A, MEX3B, MEX3C, MEX3D, MGRN1, MIB1, MIB2, MID1, MID2, MKRN1, MKRN2, MKRN3, MSL2, MYLIP, MYNN, NEDD4, NEDD4L, NEURL2, NEURL3, NFX1, NHLRC1, NOSIP, NSD2, NSMCE1, OBI1, OSTM1, OTUD7A, OTUD7B, PATZ1, PCGF1, PCGF2, PCGF3, PCGF5, PCGF6, PDZRN3, PDZRN4, PEX10, PEX12, PHF7, PHRF1, PJA1, PJA2, PML, PPIL2, PRKN, PRPF19, RAB40A, RAB40AL, RAB40B, RAB40C, RABGEF1, RAD18, RAG1, RAPSN, RBBP6, RBCK1, RBX1, RC3H1, RC3H2, RCBTB2, RCHY1, RFFL, RFPL1, RFPL3, RFPL4A, RFPL4B, RFWD3, RHOBTB1, RHOBTB2, RHOBTB3, RING1, RLIM, RNF10, RNF103, RNF11, RNF111, RNF112, RNF113A, RNF113B, RNF114, RNF115, RNF121, RNF122, RNF123, RNF125, RNF126, RNF128, RNF13, RNF130, RNF133, RNF135, RNF138, RNF139, RNF14, RNF141, RNF144B, RNF145, RNF146, RNF148, RNF149, RNF150, RNF151, RNF152, RNF157, RNF166, RNF167, RNF168, RNF169, RNF17, RNF170, RNF175, RNF180, RNF182, RNF183, RNF185, RNF186, RNF187, RNF19A, RNF19B, RNF2, RNF207, RNF208, RNF213, RNF214, RNF215, RNF216, RNF217, RNF220, RNF24, RNF25, RNF26, RNF31, RNF32, RNF34, RNF38, RNF39, RNF4, RNF40, RNF41, RNF43, RNF44, RNF5, RNF6, RNF7, RNF8, RNFT1, RSPRY1, SF3B3, SH3RF1, SH3RF2, SHKBP1, SHPRH, SIAH1, SIAH2, SKP2, SLX4, SMURF1, SMURF2, SOCS1, SOCS2, SOCS3, SOCS4, SOCS5, SOCS6, SOCS7, SPOP, SPOPL, SPSB1, SPSB2, SPSB3, STUB1, SYVN1, TNFAIP1, TNFAIP3, TOPORS, TRAF2, TRAF3, TRAF4, TRAF6, TRAF7, TRAIP, TRIM10, TRIM11, TRIM13, TRIM15, TRIM17, TRIM2, TRIM21, TRIM22, TRIM23, TRIM24, TRIM25, TRIM26, TRIM27, TRIM28, TRIM3, TRIM31, TRIM32, TRIM34, TRIM35, TRIM37, TRIM38, TRIM39, TRIM4, TRIM40, TRIM41, TRIM42, TRIM43, TRIM45, TRIM46, TRIM47, TRIM48, TRIM49B, TRIM54, TRIM55, TRIM56, TRIM58, TRIM59, TRIM6, TRIM60, TRIM61, TRIM62, TRIM63, TRIM65, TRIM67, TRIM68, TRIM69, TRIM7, TRIM72, TRIM73, TRIM74, TRIM8, TRIM9, TRIML1, TRIP12, TTC3, TULP4, UBE3A, UBE3B, UBE3C, UBE4A, UBE4B, UBOX5, UBR1, UBR2, UBR3, UBR4, UBR5, UHRF2, UNK, UNKL, VHL, VPS11, VPS18, VPS41, VPS8, WDSUB1, WSB1, WSB2, WWP1, WWP2, XIAP, ZBTB10, ZBTB11, ZBTB12, ZBTB14, ZBTB16, ZBTB17, ZBTB18, ZBTB2, ZBTB20, ZBTB21, ZBTB22, ZBTB24, ZBTB25, ZBTB26, ZBTB3, ZBTB33, ZBTB35, ZBTB37, ZBTB38, ZBTB39, ZBTB4, ZBTB40, ZBTB41, ZBTB43, ZBTB44, ZBTB45, ZBTB46, ZBTB48, ZBTB49, ZBTB5, ZBTB6, ZBTB7A, ZBTB7B, ZBTB7C, ZBTB8A, ZBTB9, ZFAND3, ZFAND4, ZFAND5, ZFPL1, ZNRF1, ZNRF2, ZNRF3, ZNRF4, ZSWIM2

Column: 12967_2022_3284_MOESM1_ESM.xlsx-299_genes-sgR1_lib
Caption: The ubiquitin ligase gene list and validated sgRNA sequences were shown in Additional file **1**  Additional file 1: Table S1. The ubiquitin ligase gene list
Genes (294): ABTB3, AMFR, ANKIB1, AREL1, ARIH1, ARIH2, ARK2C, ASB14, ASB15, ASB17, ASB6, ASB7, ATRX, BACH1, BACH2, BARD1, BCL6, BIRC3, BMI1, BRAP, BRCA1, BTBD10, BTBD17, BTBD7, BTBD8, CBLB, CBLL1, CCIN, CCL18, CCNF, CGRRF1, CHFR, CNOT4, COP1, CPSF1, DCST1, DPF1, DTX1, DTX3, ECT2L, ELOA, FBH1, FBXL14, FBXL15, FBXL18, FBXL4, FBXL7, FBXL8, FBXO10, FBXO11, FBXO17, FBXO22, FBXO24, FBXO27, FBXO3, FBXO32, FBXO33, FBXO36, FBXO38, FBXO45, FBXO5, FBXO6, FBXO9, FBXW11, FBXW2, FBXW4, FBXW5, G2E3, GAN, GMCL1, GTF2H2, GZF1, HERC2, HERC3, HLTF, HUWE1, IRF2BPL, IVNS1ABP, KBTBD11, KBTBD12, KBTBD2, KBTBD3, KBTBD4, KCNB1, KCNC2, KCNC3, KCNC4, KCND2, KCNG1, KCNRG, KCNS3, KCTD1, KCTD13, KCTD14, KCTD15, KCTD17, KCTD2, KCTD20, KCTD4, KCTD5, KCTD8, KCTD9, KLHL10, KLHL11, KLHL15, KLHL17, KLHL18, KLHL20, KLHL22, KLHL23, KLHL25, KLHL31, KLHL36, KLHL4, KLHL40, KLHL41, KLHL5, KLHL6, KLHL7, KLHL8, LNX1, LONRF1, LONRF3, LRSAM1, MARCHF10, MARCHF5, MARCHF8, MDM2, MEX3A, MEX3B, MEX3D, MGRN1, MKRN1, MYLIP, MYNN, NEDD4L, NEURL2, NEURL3, NFX1, NHLRC1, NOSIP, NSMCE1, OBI1, OTUD7A, PATZ1, PCGF5, PCGF6, PDZRN3, PEX12, PHF7, PHRF1, PJA1, PPIL2, RAB40A, RAB40AL, RAB40B, RABGEF1, RAD18, RAG1, RBBP6, RBCK1, RBX1, RC3H2, RCBTB2, RFPL4B, RFWD3, RHOBTB1, RHOBTB2, RING1, RLIM, RNF10, RNF103, RNF11, RNF111, RNF113A, RNF113B, RNF114, RNF121, RNF122, RNF123, RNF126, RNF128, RNF13, RNF133, RNF135, RNF14, RNF144B, RNF145, RNF149, RNF150, RNF152, RNF157, RNF166, RNF169, RNF17, RNF170, RNF183, RNF185, RNF186, RNF187, RNF19A, RNF19B, RNF2, RNF208, RNF213, RNF214, RNF216, RNF217, RNF220, RNF39, RNF4, RNF41, RNF43, RNF8, SF3B3, SH3RF1, SHPRH, SIAH2, SKP2, SLX4, SOCS1, SOCS4, SOCS6, SPOPL, SPSB2, STUB1, SYVN1, TOPORS, TRAF4, TRAF6, TRAIP, TRIM15, TRIM2, TRIM21, TRIM22, TRIM23, TRIM24, TRIM25, TRIM27, TRIM31, TRIM38, TRIM41, TRIM42, TRIM43, TRIM48, TRIM49B, TRIM54, TRIM56, TRIM58, TRIM6, TRIM60, TRIM67, TRIM72, TRIM74, TRIM9, TRIML1, TRIP12, TTC3, TULP4, UBE3A, UBE3C, UBE4B, UBR5, UHRF2, UNK, UNKL, VPS41, WSB1, WSB2, WWP1, WWP2, XIAP, ZBTB10, ZBTB12, ZBTB14, ZBTB17, ZBTB2, ZBTB20, ZBTB21, ZBTB22, ZBTB24, ZBTB25, ZBTB3, ZBTB35, ZBTB38, ZBTB48, ZBTB5, ZBTB6, ZBTB8A, ZFAND3, ZFAND4, ZFAND5, ZNRF1, ZSWIM2

Column: 12967_2022_3284_MOESM1_ESM.xlsx-string_interactions-node1
Caption: The ubiquitin ligase gene list and validated sgRNA sequences were shown in Additional file **1**  Additional file 1: Table S1. The ubiquitin ligase gene list
Genes (218): ABTB3, AMFR, ANKIB1, AREL1, ARIH1, ARIH2, ASB14, ASB15, ASB17, ASB6, ASB7, ATRX, BACH1, BACH2, BARD1, BCL6, BIRC3, BMI1, BRAP, BRCA1, BTBD10, BTBD7, BTBD8, CBLB, CBLL1, CCIN, CCNF, CGRRF1, CHFR, CNOT4, COP1, CPSF1, DTX1, ECT2L, FBH1, FBXL14, FBXL15, FBXL18, FBXL4, FBXL7, FBXL8, FBXO10, FBXO11, FBXO17, FBXO22, FBXO24, FBXO27, FBXO3, FBXO32, FBXO33, FBXO36, FBXO38, FBXO45, FBXO5, FBXO6, FBXO9, FBXW11, FBXW2, FBXW4, FBXW5, G2E3, GAN, GTF2H2, GZF1, HERC2, HERC3, HLTF, HUWE1, IVNS1ABP, KBTBD2, KBTBD4, KCNB1, KCNC2, KCNC4, KCND2, KCNRG, KCNS3, KCTD1, KCTD13, KCTD14, KCTD15, KCTD17, KCTD2, KCTD20, KCTD9, KLHL11, KLHL15, KLHL18, KLHL20, KLHL22, KLHL25, KLHL31, KLHL40, KLHL41, KLHL5, KLHL6, KLHL7, LNX1, LONRF1, LONRF3, LRSAM1, MDM2, MEX3B, MEX3D, MGRN1, MKRN1, MYLIP, NEDD4L, NEURL2, NFX1, NHLRC1, NOSIP, NSMCE1, OTUD7A, PATZ1, PCGF5, PCGF6, PDZRN3, PEX12, PHF7, PHRF1, PJA1, PPIL2, RAB40A, RAB40AL, RAB40B, RABGEF1, RAD18, RBBP6, RBCK1, RBX1, RCBTB2, RFPL4B, RFWD3, RHOBTB1, RING1, RLIM, RNF10, RNF103, RNF11, RNF111, RNF113A, RNF113B, RNF114, RNF121, RNF122, RNF123, RNF126, RNF128, RNF13, RNF135, RNF14, RNF144B, RNF145, RNF149, RNF150, RNF152, RNF157, RNF166, RNF169, RNF170, RNF183, RNF185, RNF186, RNF19A, RNF19B, RNF2, RNF208, RNF213, RNF216, RNF217, RNF220, RNF39, RNF4, RNF41, RNF8, SF3B3, SH3RF1, SHPRH, SIAH2, SKP2, SOCS1, SOCS6, SPOPL, SPSB2, STUB1, SYVN1, TOPORS, TRAF4, TRAF6, TRAIP, TRIM15, TRIM2, TRIM21, TRIM22, TRIM23, TRIM24, TRIM27, TRIM31, TRIM38, TRIM41, TRIM42, TRIM43, TRIM72, TRIM9, TRIML1, TRIP12, TULP4, UBE3A, UBE3C, UBE4B, UBR5, UHRF2, UNKL, WSB1, WWP1, ZBTB14, ZFAND4

Column: 12967_2022_3284_MOESM1_ESM.xlsx-string_interactions-node2
Caption: The ubiquitin ligase gene list and validated sgRNA sequences were shown in Additional file **1**  Additional file 1: Table S1. The ubiquitin ligase gene list
Genes (210): ARIH2, ASB14, ASB15, ASB17, ASB6, ASB7, BARD1, BCL6, BMI1, BRAP, BRCA1, CBLB, CCIN, CCNF, CHFR, COP1, DCST1, DTX3, ECT2L, ELOA, FBH1, FBXL14, FBXL15, FBXL18, FBXL4, FBXL7, FBXL8, FBXO10, FBXO11, FBXO17, FBXO22, FBXO24, FBXO27, FBXO3, FBXO32, FBXO33, FBXO36, FBXO38, FBXO45, FBXO5, FBXO6, FBXO9, FBXW11, FBXW2, FBXW4, FBXW5, G2E3, GAN, GTF2H2, HERC2, HERC3, HLTF, HUWE1, KBTBD4, KCND2, KCNG1, KCNRG, KCNS3, KCTD13, KCTD15, KCTD17, KCTD2, KCTD20, KCTD4, KCTD5, KCTD8, KCTD9, KLHL11, KLHL18, KLHL20, KLHL22, KLHL25, KLHL31, KLHL40, KLHL41, KLHL5, KLHL6, LNX1, LONRF1, LRSAM1, MDM2, MEX3B, MGRN1, MKRN1, MYLIP, NEDD4L, NEURL2, NFX1, NSMCE1, PATZ1, PCGF5, PCGF6, PDZRN3, PJA1, PPIL2, RAB40AL, RAB40B, RAD18, RAG1, RBBP6, RBCK1, RBX1, RC3H2, RFWD3, RHOBTB1, RHOBTB2, RING1, RLIM, RNF10, RNF103, RNF11, RNF111, RNF113A, RNF113B, RNF114, RNF121, RNF123, RNF126, RNF128, RNF133, RNF135, RNF14, RNF144B, RNF145, RNF149, RNF152, RNF157, RNF166, RNF169, RNF170, RNF183, RNF185, RNF186, RNF187, RNF19A, RNF19B, RNF2, RNF208, RNF213, RNF214, RNF216, RNF217, RNF220, RNF4, RNF41, RNF8, SF3B3, SH3RF1, SHPRH, SIAH2, SKP2, SLX4, SOCS1, SOCS6, SPOPL, SPSB2, STUB1, SYVN1, TOPORS, TRAF4, TRAF6, TRAIP, TRIM15, TRIM2, TRIM21, TRIM23, TRIM25, TRIM27, TRIM31, TRIM38, TRIM41, TRIM43, TRIM48, TRIM54, TRIM56, TRIM6, TRIM60, TRIM67, TRIM74, TRIM9, TRIML1, TRIP12, TTC3, TULP4, UBE3A, UBE3C, UBE4B, UBR5, UHRF2, UNK, UNKL, VPS41, WSB1, WSB2, WWP1, WWP2, XIAP, ZBTB17, ZBTB20, ZBTB21, ZBTB24, ZBTB35, ZBTB38, ZBTB48, ZBTB6, ZFAND3, ZFAND4, ZFAND5, ZNRF1, ZSWIM2
